Paper: PMC3606258
Source: Rummagene, which extracts columns of genes from supplementary tables. Genes are given as human symbols even where the study used another organism, and not in the table's order.

Column: 1471-2407-13-116.nxml--Gene
Genes (26): MMP27, HSPA13, PPIA, ARHGAP42, ZNF443, MMP7, JRKL, MMP13, YAP1, MC5R, BIRC3, MMP12, MMP3, MMP20, MMP1, CNTN5, PGR, NRIP1, MC2R, TRPC6, RNMT, TMEM123, MAN2B1, MMP10, MMP8, JUNB
